Source: Rummagene, which extracts columns of genes from supplementary tables. Genes are given as human symbols even where the study used another organism, and not in the table's order.

Genes (332): ABL2, ABT1, ACTG1, ACVR1B, ADGRE5, AKAP12, ALDH18A1, AMPD2, ANKRD12, ANXA1, ANXA11, ANXA5, AP1S1, AP4B1, APAF1, ARC, ARG2, ARID5B, ARPC4, ASB2, ATP1A1, ATP6AP2, BACH2, BCAP31, BIN3, BMS1, BRD2, BZW1, C2CD2L, CACNG1, CADM4, CALR, CAMKK1, CAPN1, CAPZB, CASP1, CASP7, CASP9, CAVIN4, CBFB, CCDC59, CCDC69, CCT5, CD24, CD276, CD48, CD9, CDC14A, CDCA7, CDH2, CDK7, CEP44, CFP, CHCHD5, CHPF2, CHRD, CHST10, CKAP4, CLCN5, CLMP, CLP1, CNDP2, COLGALT1, CPD, CRABP1, CREB3L1, CREB3L2, CSPP1, CTNNA1, CTSC, CTSH, CUTC, CWF19L1, DCAF12, DCLK1, DCLRE1B, DCTPP1, DDX23, DDX5, DEDD, DEGS1, DEPP1, DGKD, DKC1, DLG4, DLL1, DNAJC15, DONSON, DOT1L, DPH2, DRAM2, DUSP4, ECM1, EFNA1, EIF1AD, EIF4A3, EIF4E, ELL, ELL2, EML4, EMP2, ENTPD4, ERRFI1, ESYT1, EXOSC2, EXTL3, F13A1, FAM111A, FAM177A1, FARSA, FBXO28, FBXO3, FBXO4, FGFR1, FICD, FRMD8, FUS, FZD7, G3BP1, GALK2, GATAD2A, GHDC, GIMAP4, GIMAP6, GIMAP8, GINS2, GLS, GMFB, GNPDA2, GNPTAB, GPC4, GPX1, GRM4, GRWD1, GSDMD, GTF2B, GTF3C6, GTPBP3, HACD4, HBP1, HECTD2, HELB, HERPUD2, HHATL, HIVEP2, HM13, HNRNPA1, HNRNPD, HNRNPH2, HOMER1, HOXC10, HS6ST1, HSD17B7, HSPA13, HSPA8, IGFBP4, IKBKB, IKBKE, IL16, ILF2, INPP1, IPMK, IRAK2, ITGB8, JAK1, JMJD1C, KAT2A, KCNQ1, KCTD5, KDELR2, KHDC4, KLF10, KLF9, KLHL21, KLHL30, KMT5A, LACTB, LARP6, LLPH, LMNA, LMNB1, LMNB2, LMO7, LRRC8C, LRRC8D, LSM7, LYAR, M6PR, MACF1, MAN1A1, MAP3K14, MAP3K5, MAP4K4, MAPRE1, MAST3, MAST4, MAX, MBD2, MCM4, MCRS1, MERTK, MPV17, MREG, MSL2, MTSS1, MVP, MXD1, MYH3, MYH8, NADK, NAGK, NAGPA, NAMPT, NCBP1, NCF1, NCOA5, NDRG1, NECTIN1, NFKB2, NKAIN1, NLE1, NOC2L, NOTCH2, NPC2, NRROS, NT5C, NUFIP1, NUP188, OSER1, P3H1, PACSIN3, PAPSS1, PCK2, PCSK6, PDCD6, PDLIM7, PDXK, PEX16, PFKFB3, PGM2, PHGDH, PHLDB1, PIGW, PIK3CB, PIM3, PITPNB, PKDCC, PLAGL1, PLAGL2, PLAU, PLCB2, PLEKHA8, PMP22, PNP, POLR1C, POLR3E, POPDC2, PPFIBP2, PPIB, PPL, PPM1G, PPM1M, PPP1R15B, PPP4R3A, PRCC, PREX1, PRKCD, PRPF19, PRR3, PRSS23, PSMD10, PSPH, PTGER4, PYCR1, RAB26, RAB31, RAB35, RAB7A, RAB7B, RAB9A, RAI14, RANBP9, RAP2B, RASA2, RASGEF1B, RASSF4, RBM18, RBM22, RCC1, REEP4, REEP5, REXO2, RGS10, RGS2, RHOBTB3, RNF19A, RPL22, RRBP1, RRN3, RRP1, RRP7A, RTCB, RTKN, RUVBL1, RXRG, S100A10, S100A11, SAMD9, SASH1, SDC2, SEC11A, SEC14L1, SEC24D, SEC61B, SELENOM, SEMA6A, SERPINE2, SESN2, SFPQ, SFXN3, SGF29, SGMS1, SH3GL1, SH3GLB1, SHTN1, SLC12A4, SLC16A14, SLC30A3, SLC39A7, SLC43A2, SLC5A6, SLC6A8
Column: 41597_2026_7824_MOESM3_ESM.xlsx-12h-Unnamed_2

Genes (196): ABCA8, ABHD8, ACOX2, ADAMTS10, ADAMTS20, ADAMTSL3, ADAMTSL4, ADGRF5, AFAP1L1, AGA, AGRN, AIF1L, AK3, ALDH1A1, ALDH5A1, AMOT, ANGPTL1, APBB1, ARMCX6, ARVCF, ARX, ATP2B3, BARD1, BARX2, BCAM, BMP5, BMP6, BTNL9, CACNA1H, CARF, CAT, CATSPER4, CAVIN2, CBR4, CCDC9B, CDKN1C, CHST7, CKMT2, CNTLN, CNTROB, COL15A1, COL6A6, COLGALT2, COQ7, CPE, CRADD, CRHR2, CROCC, CYP39A1, DACH1, DAGLA, DAPK2, DDO, DHRS3, DHTKD1, DIS3L, DKK2, DPF3, DUSP10, DYRK1B, DZIP3, ECHDC2, ECHDC3, EEPD1, EGFLAM, EMCN, EPHX1, ESRRG, FABP4, FAM13C, FBXL7, FBXW7, FGF1, FHOD3, FILIP1L, FMO1, FOXO6, GALNT5, GBE1, GPT, GRB14, GSTK1, GUCY1A1, GULP1, HID1, HMCN1, HPN, HSPB3, IFIT2, IFT140, IFT81, IGFBP5, IGSF1, INPP5J, IRS1, ISLR, ITGA8, ITM2A, KCNH2, KIF20B, KIFC3, KLHL34, L1CAM, LDHD, LEPR, LGI1, LGI4, LMOD1, LRP11, LRRN1, LRSAM1, LUM, MAFA, MAMDC2, MAMSTR, MAP2K6, MASP1, MCCC1, ME3, MEAK7, MFAP2, MGMT, MGST3, MMAB, MMP15, MMP28, MN1, MRTFA, MSRB2, MYADML2, MYBPC1, MYH11, MYH7B, MYLK, NCALD, NCAPG2, NCEH1, NEU3, NEURL2, NPR2, NPY1R, NR4A1, NUDT12, NUDT7, OGN, OLFML2A, PDCD1LG2, PDGFD, PECR, PEG3, PERM1, PHLDB2, PHYH, PLCB4, PLCD3, PLEKHA5, PLEKHN1, PLGRKT, PLXND1, PPARGC1B, PPP1R14A, PPP1R9A, PRX, PTP4A3, PTPRD, QTGAL, RAB3A, RABEP2, RALGPS1, RASL12, RBFOX2, RCAN2, RERGL, RET, RFTN2, RGCC, RNF207, ROS1, RPS6KA2, RUNX1T1, S100A1, SBK2, SCRN2, SEC14L5, SEL1L3, SEMA3C, SFXN5, SGCE, SH3KBP1, SHANK3, SIAE, SLC22A17, SLC25A42, SLC35F1, SLC38A3, SLC46A3
Column: 41597_2026_7824_MOESM3_ESM.xlsx-12h-Unnamed_3

Genes (27): ADAM33, ADAMTS8, ADORA1, ADRB2, ANKRD10, CDH23, COL4A5, CYP26B1, DHRS7C, ESM1, FAM151B, FAM20A, GPCPD1, GPD2, GPI, GRB10, MAP3K7CL, MASP2, MYBPH, NUF2, OSBPL6, PAPSS2, PARP8, PIK3AP1, POMGNT2, RCN3, SLC37A4
Column: 41597_2026_7824_MOESM3_ESM.xlsx-12h-Unnamed_5

Genes (381): ABCC1, ABCC5, ABCC9, ACHE, ACVR1, ADAMTS6, ADI1, AKAP6, AKAP8L, AKIP1, ALDH1A3, ALDH1L1, ALDOC, ALG6, AMIGO2, ANGPTL2, ANLN, ARHGAP6, ARHGEF26, ARL13B, ARMCX3, ARSK, ASB12, ASB14, ASB15, ASB16, ASF1B, ASPM, ATL2, ATOSA, ATP1B4, ATP23, ATP5PF, ATP8A1, ATXN7L1, BBS9, BDH2, BEST3, BPGM, BRCA1, BUB1, C1QTNF2, C1QTNF6, C1QTNF7, C2CD5, CACNA1S, CACNB1, CAMK2A, CAND2, CAPN3, CAPN6, CARNS1, CASQ1, CAV1, CAV2, CBX6, CC2D2A, CCDC14, CCDC141, CCDC191, CCDC34, CCDC62, CCDC91, CCM2L, CCS, CD109, CDCA3, CDH13, CDK1, CDKN2C, CDKN3, CELSR2, CENPE, CENPF, CENPI, CENPT, CEP162, CEP55, CERCAM, CHEK2, CILP, CISH, CKAP2, CKAP2L, CLASP1, CLCN1, CLEC11A, CLEC3B, CMBL, CMPK2, CNRIP1, CNST, COPZ2, COX5B, COXFA4L2, CPAP, CPLANE1, CPPED1, CRYL1, CRYZ, CTTNBP2, CXCL12, CYB5A, CYB5R1, CYP27A1, DARS2, DBP, DDAH2, DEAF1, DGKE, DGKZ, DGUOK, DHCR24, DHRS11, DHX57, DIAPH3, DISP1, DLG5, DLGAP5, DMAC2L, DMPK, DNAH11, DNASE1L1, DNM1, DNMBP, DOK4, DOK5, DTL, DUSP14, ECT2, EFHD1, EGF, EHHADH, ENO3, ENPP1, EPB41L4A, ERMARD, ERO1B, ESPL1, ESR1, ETV5, EVC, FADS1, FAM135A, FAM161B, FANCD2, FAP, FBP2, FGFR4, FITM2, FKBP7, FLVCR2, FMO4, FN3K, FNDC1, FOCAD, FRAS1, FRZB, FUZ, FXN, FXR1, FZD6, GALM, GALT, GAS2L3, GATM, GBA2, GDAP1, GDPD5, GINS1, GJC1, GLT8D1, GNB5, GPC3, GPM6B, GPR155, GPSM2, GRIA4, GRIP2, HACD1, HDAC10, HDAC11, HDAC9, HDDC3, HDHD3, HEY1, HFE, HIBCH, HIC1, HINT3, HLF, HMMR, HOXC9, HR, HRC, HS3ST5, HYCC2, HYLS1, IDUA, IFI44, IFT122, IFT46, INKA2, INTS6L, INVS, ITGA11, ITGB1BP2, JADE1, KCNC1, KCNC4, KIF11, KIF22, KIF23, KIF24, KIF4A, KIFC1, KIZ, KLF11, KLHDC1, KLHDC8B, KLHL13, KLHL17, KLHL23, KLHL29, KLHL7, KMT5C, KRT10, KY, KYAT3, LANCL1, LDB3, LGALS1, LHX6, LIG4, LIN9, LNPK, LPIN3, LRP4, LRRC3B, LRRCC1, LSMEM2, MAGED1, MAGEH1, MAGI1, MANBA, MAP7D1, MAPKBP1, MASTL, MBD4, MELK, MEST, METTL17, MFAP5, MICU3, MLLT3, MMP24, MPDZ, MPPE1, MPZ, MSH2, MSS51, MTERF2, MTMR11, MTUS1, MYBL2, MYL1, MYL9, MYLK2, MYO6, MYOD1, MZF1, NADSYN1, NAV2, NCAPG, NCAPH, NCK2, NDC80, NDUFA13, NDUFB3, NFATC2, NICN1, NID2, NMNAT1, NMRAL1, NMRK2, NQO2, NR2C1, NREP, NRP1, NUDT18, NUDT2, NXPE3, OBSL1, ODF2L, OGT, OMA1, OSGEPL1, OSR2, P2RX6, PADI2, PAFAH2, PAPLN, PARP16, PBK, PCDH17, PER2, PEX11A, PFKFB1, PFKFB2, PGAM2, PHKG1, PIK3C2B, PIK3IP1, PIMREG, PITPNM2, PLA2G4B, PLAC9, PLCD4, PLEKHB1, PLK1, PLLP, PLSCR4, PLXNA3, PNISR, PNKD, POC5, PODXL2, POLI, POLM, POPDC3, POT1, PPARGC1A, PPIP5K2, PPM1J, PPP1R1A, PRC1, PRKACA, PRKAG3, PRKRA, PRTFDC1, PTGES3L, PTK7, PTN, PTPN3, PTPRS, PUS10, QPCT, RAB40B, RAD52, REEP1, RERG, RFX2, RGN, RGS4, RMI1, RNPEP, RPGR, RPGRIP1L, RPL3L, RUSC2, SACS, SDCCAG8, SEC31B, SEMA3B, SEMA6C, SFXN4, SGCA, SH3BGR, SH3BP4, SH3GLB2, SHISA4, SKA3, SKP2, SLC16A3, SLC18B1, SLC25A14, SLC25A27, SLC25A40, SLC29A1, SLC2A12, SLC2A4
Column: 41597_2026_7824_MOESM3_ESM.xlsx-12h-Unnamed_6

Genes (50): AACS, ADAP1, ADIPOR2, AGFG2, ALDH1A2, ANGPT4, ANKRD33B, APOLD1, ARL4A, ART4, BDH1, CH25H, CHL1, CLIC5, DGAT2, FBLN1, FPGS, FST, FZD4, GEM, GPAT4, GPR34, GRAMD1B, HOOK2, HPGD, HVCN1, ITPRIPL1, JADE2, KCNE4, KLF4, LAD1, LMO2, LRP3, LRRC2, ME2, MEOX1, MMP16, NOS2, PFKL, PLA1A, PLA2G7, PLIN5, PTGS1, PTPRF, PTRH1, RIPOR2, SFRP1, SLC19A1, SLC1A3, SLC25A13
Column: 41597_2026_7824_MOESM3_ESM.xlsx-12h-Unnamed_7

Genes (406): AATF, ABHD17C, ACAT2, ACLY, ACSL4, ACSL5, ACTN1, ACTR3, ADAM8, ADAMTS4, ADAMTS9, ADCY7, ADM, AEN, AGO2, AIF1, ALOX5AP, ALYREF, AMD1, AMPD3, ANGPT2, ANGPTL4, ANKRD1, ANO6, APBB1IP, APRT, AQP9, ARF6, ARG1, ARHGAP22, ARHGAP30, ARID5A, ARPC1B, ARPC5, ARRB2, ASB5, ASNS, ASXL1, ATL3, ATP13A3, AVPR1A, B4GALT5, BACH1, BANK1, BAZ1A, BCAT1, BCL2A1, BCL3, BEND3, BID, BIRC3, BMP2K, BRIX1, BTG1, BTK, BYSL, CAD, CAPG, CARHSP1, CASP3, CBLB, CCDC6, CCL19, CD14, CD163, CD180, CD200R1, CD37, CD44, CD53, CD68, CD84, CD86, CDKN1A, CEBPD, CELF1, CEMIP, CEMIP2, CFL1, CHRND, CHST2, CLU, CORO1A, CPM, CPNE8, CSF1, CSF2RB, CSF3R, CSK, CSNK1A1, CTPS1, CTRC, CTSB, CTSS, CYBA, CYP7B1, CYTH4, CYTIP, DAB2, DDIT4, DDX21, DDX27, DDX39A, DDX3X, DDX56, DENND2C, DHRS9, DNAH17, DOCK8, DOK2, DUSP2, DUSP5, EAF1, EEIG1, EHD4, EIF4A1, EIF4G2, EIF6, ELF1, EMILIN2, EMP1, EMP3, ENC1, ERI1, ETS2, ETV6, EZR, FAM13A, FBL, FBXO30, FBXO32, FCER1G, FERMT3, FES, FGR, FLNC, FMNL1, FOSL1, FOSL2, FSTL3, FTSJ3, FURIN, FYB1, G6PD, GADD45A, GALE, GALNT15, GAR1, GFAP, GFPT2, GJA1, GLIPR1, GLIPR2, GLIS3, GMEB1, GMFG, GNA13, GNA15, GNL3, GPATCH4, GPNMB, GPR4, GPRC5A, GPRC5C, GRK6, GTPBP4, HAS1, HCK, HCLS1, HGH1, HIF1A, HK1, HK2, HK3, HMGCR, HNRNPF, HPSE, HSPA5, HSPB8, HYOU1, ICAM1, ID2, IFI30, IFNGR1, IFNGR2, IGF2BP2, IGSF6, IL10RA, IL13RA2, IL17RA, IL1R1, IL1R2, IL27RA, IL4R, IL6, IL6R, INHBB, INIP, INPP5D, IP6K3, IRAK4, IRF5, ISG20L2, ITGA5, ITGB2, ITPK1, ITPKC, JAK2, JAK3, KCNAB2, KLF5, KLHL40, KPNA2, LAPTM5, LAT2, LCP1, LDLR, LENG9, LGALS3, LGMN, LIF, LITAF, LNX2, LONRF3, LOXL4, LRRC25, LRRC59, LTBR, LY86, LYN, MANF, MAP1A, MAP3K8, MAP4K1, MARCO, MCMBP, MCUB, MEDAG, METTL1, MFSD12, MGAT2, MICAL1, MICALL2, MID1IP1, MMP19, MOB1A, MPHOSPH10, MRTO4, MSR1, MTHFD1L, MYC, MYD88, MYF6, MYO1F, MYO9B, NAB2, NABP1, NAT10, NCF4, NCKAP1L, NEK6, NFE2, NFIL3, NFKBIZ, NIP7, NLRP3, NME1, NOB1, NOCT, NOG, NOL10, NOL6, NOL9, NOLC1, NOP2, NOP58, NOP9, NPM3, NQO1, NRAS, NRG1, NSUN2, NUCLEOLIN, NUFIP2, NUP35, NUP93, ODC1, OLR1, OSM, OSMR, OTULIN, P2RY6, PABPC1, PAK1IP1, PANX1, PCGF6, PDCD11, PDE4B, PDIA3, PDPN, PES1, PHC2, PHF13, PLAUR, PLCG2, PLEK, PLEKHO1, PLOD2, PLXNC1, PMAIP1, POLR1B, PPAN, PPP1R15A, PPP1R18, PPRC1, PRAM1, PTAFR, PTBP3, PTGIR, PTGS2, PTK2B, PTPN1, PTPN12, PTPN2, PTPN6, PTPN7, PTPRC, PTPRE, PTPRO, PTX3, PUS1, PUS3, PUS7, PYCARD, QTRT1, RAC2, RANBP1, RANGAP1, RAP1B, RARRES1, RASA3, RASD1, RASGRP4, RBM14, RBM19, RBM47, RCAN1, RCC2, RDH10, RELB, RGS14, RGS16, RGS18, RHBDF2, RIPK1, RIPK3, RND1, RNF19B, RNH1, RPF2, RPL3, RPS6KA1, RRAD, RRP9, RRS1, RUNX1, S100A4, S100A6, S100A8, SASH3, SBNO2, SEC23B, SEC61A1, SELL, SELP, SEMA3F, SEMA4A, SERP1, SERPINB10, SERPINB8, SERPINE1, SERTAD1, SGMS2, SGPL1, SH3BP2, SH3PXD2B, SHISA5, SHMT2, SINHCAF, SLC11A1, SLC15A3, SLC17A9, SLC1A5, SLC20A1, SLC23A2, SLC25A24, SLC25A5, SLC27A4, SLC35G1, SLC37A2, SLC39A1, SLC39A6, SLC3A2, SLC43A3, SLC7A1, SLC7A8
Column: 41597_2026_7824_MOESM3_ESM.xlsx-12h-Unnamed_9

Genes (504): ABHD17B, ABHD2, ABI3BP, ABTB3, ACAP1, ACER3, ACKR2, ACP5, ACTB, ACTR2, ADAM12, ADAM15, ADAM17, ADAM19, ADAM9, ADAMTS1, ADAMTS15, ADAMTS5, ADAMTS7, ADGRD1, ADPGK, AEBP1, AKNA, ALCAM, ANKRD2, ANKRD44, ANO5, ANTXR2, ANXA7, AP1AR, AP1B1, AP5B1, ARHGAP15, ARHGAP23, ARHGAP25, ARHGAP26, ARHGAP27, ARHGAP35, ARHGAP4, ARHGAP45, ARHGDIA, ARHGDIB, ARHGEF18, ARID3A, ARPC2, ARPC3, ARRDC3, ASB4, ASS1, ATF3, ATF4, ATF6, ATG7, ATOH8, ATP10D, ATP11A, ATP2B1, ATP6V1B2, ATP8B1, ATXN7L3, B3GNT2, B3GNT5, B4GALT1, B4GALT3, BAG4, BAHD1, BAIAP2, BCAR1, BCL10, BCL6, BCR, BLNK, BMAL1, BMPR1B, BNC2, BOC, BRPF3, BTAF1, C1QB, C1QC, C2, C3, CANX, CAP1, CASP8, CBL, CCDC25, CCDC93, CCL21, CCR5, CD22, CD247, CD63, CD82, CDK12, CDK6, CDR2, CDV3, CDYL2, CEBPB, CEP41, CEP85L, CERS6, CHCHD4, CHD1, CHD3, CHKA, CHST1, CHST11, CHSY1, CHUK, CIAPIN1, CIC, CLEC7A, CLOCK, CLPTM1L, CMIP, CMKLR1, CMTM7, CMTR2, CNKSR3, CNN2, CNPPD1, CNPY3, COL12A1, COL5A3, COL8A1, COQ10B, CRELD2, CSF1R, CSF3, CSGALNACT2, CSRNP1, CSRP3, CSTB, CTDP1, CTSW, CTSZ, CTTN, CXCL14, CYBC1, CYFIP2, CYP1B1, DCUN1D3, DDAH1, DDX31, DDX54, DHX33, DHX37, DIAPH1, DIS3, DNAJC3, DOCK11, DOHH, DOK1, DPH5, DRAM1, DSP, DTX4, E2F3, E2F4, EARS2, ECE1, EDEM1, EDNRB, EFEMP2, EGFR, EGR2, EIF2B3, EIF2S1, EIF3A, EIF3B, EIF4EBP1, ELAVL1, ELF4, EMB, EMG1, EPS8, EPSTI1, ERBB2, ERBB3, ERO1A, ETF1, EVA1C, EVI2B, EXO5, EXOSC6, F2RL2, F5, FAAP20, FADS3, FAM110D, FAM168B, FAM199X, FBLIM1, FBXL5, FCHSD1, FGD2, FGD3, FGL2, FJX1, FKBP5, FLNB, FLOT1, FLRT2, FN1, FNBP1, FNDC3B, FOXK1, FOXO1, FOXO3, FOXP4, FYN, G3BP2, GADD45G, GAK, GALK1, GCH1, GCLC, GJA5, GLUL, GMDS, GNAI3, GPAT3, GPR183, GPSM3, GPX2, GRAMD4, GRK3, GRK5, GSS, GTF2A1, H6PD, HBEGF, HEBP1, HNRNPA3, HOGA1, HSD17B12, HSP90B1, HSPA4, HSPB1, HSPH1, HTATIP2, HTRA1, HYAL2, IER3, IER5, IER5L, IGF2R, IGSF8, IKBKG, IKZF1, IL13RA1, IL18, IL1RAP, IL2RA, IL6ST, INHBA, INSIG1, IPO5, IRF8, ITGA3, ITGAL, ITGAM, ITGB1, ITGB7, ITPRIPL2, JMJD6, JPT2, KBTBD8, KCTD20, KDM1A, KHDRBS3, KIF21B, KIRREL1, KIT, KLF13, KLF16, KLF6, KLHL18, KLHL2, KMO, KPNA6, KPNB1, KRI1, KSR1, L3MBTL3, LAMC2, LARP1, LCP2, LFNG, LHFPL2, LIMD1, LIPG, LLGL2, LMBR1L, LMBRD2, LMCD1, LOX, LPCAT2, LPGAT1, LPIN1, LPXN, LRP6, LSP1, MAF, MAFF, MAFG, MAN1A2, MAP1B, MAP2K3, MAP3K1, MAPK14, MAPK1IP1L, MCM3, MEAF6, MED13L, MET, METRNL, MEX3D, MICALL1, MIDN, MINDY1, MINPP1, MMP14, MMP9, MMRN1, MOB3A, MOB3C, MOCS1, MOV10, MRC1, MSL1, MSN, MTA2, MTHFD2, MYBBP1A, MYO1G, MYO5A, NAA25, NCKIPSD, NFE2L2, NFKBID, NFKBIE, NFX1, NHLRC3, NIFK, NINJ1, NIPA2, NKRF, NLRC5, NOC3L, NOL8, NOP14, NPAS2, NR4A3, NRXN1, NUP160, NUP205, NUP50, NUP62, NXT1, OGFOD1, OGFRL1, ORAI2, OSR1, OTULINL, P4HB, PAFAH1B2, PAK2, PAQR8, PBDC1, PCSK5, PDE12, PDGFRA, PDIA4, PDIA6, PDK3, PDP2, PELO, PENK, PFKP, PGAM5, PGS1, PHLDA1, PHLDB3, PI15, PIEZO1, PIK3CD, PIK3CG, PIK3R1, PIK3R5, PKIB, PLA2G4A, PLCB1, PLIN2, PLK3, PLPP1, PLVAP, PMEPA1, PNO1, POLR1E, POLR3B, POR, PPP1R16B, PPP1R3C, PPP2R1B, PPP4R1, PRKCB, PRMT3, PROCR, PSEN1, PSME3, PSME4, PSTPIP1, PTGER2, PTGES3, PTGFR, PTPN18, PTPN9, PTPRJ, PUM3, PUS7L, PWP1, PYGL, RAB11FIP5, RAB8B, RAD17, RAMP3, RARA, RARRES2, RASSF1, RASSF2, RASSF5, RBM15, RBM15B, RBM28, RBPJ, RC3H1, RCL1, REL, RELT, REST, RGS1, RGS19, RHBDD1, RHOF, RHOJ, RHOU, RIN3, RIOK1, RIOX1, RMP64, RNF38, RNF4, RORA, RPS6KC1, RRP12, RRP15, RRP8, RTN4RL1, RYBP, S1PR2, SACK1G, SAMHD1, SAT1, SCAMP4, SCN3B, SDAD1, SDC1, SEC24A, SEMA4B, SEMA6B, SERPING1, SF3B3, SFRP2, SFXN1, SGK1, SHQ1, SIMC1, SIRT7, SKAP2, SKIL, SLC10A3, SLC12A9, SLC15A4, SLC1A4, SLC20A2, SLC25A43, SLC30A4, SLC30A7, SLC35C1, SLC35E1, SLC39A10, SLC39A14, SLC39A8, SLC41A2, SLC44A1, SLC4A7, SLC61A1, SLC6A6, SLC7A11, SLC7A5, SLC7A7
Column: 41597_2026_7824_MOESM3_ESM.xlsx-12h-Unnamed_14

Genes (941): AAGAB, AASDHPPT, ABCA5, ABCB10, ABCB7, ABCD3, ABHD10, ABHD6, ABI2, ACAA2, ACAD11, ACADL, ACADM, ACADS, ACADSB, ACADVL, ACBD4, ACE, ACO2, ACOX3, ACP6, ACSF2, ACSL3, ACTA2, ACTG2, ACTN2, ACTR10, ACTR1B, ACTR6, ACTR8, ACVR2A, ADAMTSL5, ADCY2, ADCY5, ADGRA3, ADGRF5, ADGRL4, ADIPOR2, AFF1, AGBL5, AGPAT5, AGT, AHCYL2, AHI1, AIF1L, AIFM1, AJUBA, AK3, AKAP1, AKAP7, AKAP9, AKR1B1, AKT2, AKTIP, ALAD, ALAS1, ALDH6A1, ALG6, ALKBH2, ALS2CL, AMER1, AMIGO1, AMN1, AMOTL1, AMZ2, ANAPC13, ANAPC15, ANAPC16, ANGPT1, ANKRD24, ANKRD39, ANKRD40, ANP32E, ANTXR1, AP4S1, APBB2, APEH, APIP, APOOL, APP, APPL2, ARAF, ARHGAP24, ARHGEF10L, ARL10, ARL14EP, ARMCX2, ARMCX5, ARPP21, ART3, ART4, ARV1, ASB11, ASB3, ASB4, ASB8, ASCC1, ASF1A, ASH2L, ATG10, ATP1B1, ATP2A2, ATP5F1A, ATP5IF1, ATP5PB, ATRN, ATRNL1, B3GNT5, BABAM2, BAG2, BAZ2B, BCAT2, BCKDHB, BCS1L, BDKRB2, BFAR, BLZF1, BMP4, BMPR1A, BRD3, BRMS1L, BSCL2, BTBD1, BTBD8, BTRC, CACNA1H, CADM3, CALCRL, CAMK2B, CAMK2G, CAP2, CAPN5, CAPN7, CAPRIN2, CAT, CATSPER2, CATSPER4, CBFA2T2, CBFA2T3, CBX5, CCDC149, CCDC66, CCDC8, CCDC88C, CCDC92, CCDC9B, CCNDBP1, CCNE2, CCNF, CCNH, CCPG1, CCSAP, CD320, CD34, CDADC1, CDC123, CDC23, CDC37L1, CDC42EP3, CDC7, CDK19, CEP19, CEP85, CETN2, CFL2, CHCHD1, CHCHD3, CHMP5, CHRDL1, CIAO2A, CIPC, CITED2, CKM, CLCC1, CLCN3, CLDN1, CLEC14A, CLIP1, CLIP4, CLPP, CLSTN1, CMYA5, CNKSR3, CNN1, COA4, COA7, COBLL1, COG3, COG4, COIL, COL15A1, COL28A1, COMMD1, COMMD3, COMMD6, COPG2, COPS2, COPS4, COPS5, COPS7B, COQ8A, COQ9, CORO2B, COX11, COX4I1, COX4I2, COX6A2, COXFA4, CPEB3, CPT1B, CPT2, CPXM2, CRBN, CREBL2, CROT, CRYAB, CRYBG3, CS, CSRP1, CST6, CSTF2T, CTF1, CTH, CTNND1, CTSF, CTSW, CUEDC1, CUL2, CUL5, CWC15, CWF19L2, CXXC5, CYLD, CYP2U1, CYYR1, DAAM2, DAB2IP, DAP3, DARS2, DBT, DCAF11, DCAF6, DCAKD, DCLRE1A, DCN, DCTN6, DDHD2, DDN, DECR1, DELE1, DENND1B, DENND6A, DES, DGAT1, DHRS4, DHRS7, DISP1, DLAT, DLC1, DLD, DLST, DMD, DNAJA3, DNAJB1, DNAJB2, DNAJB4, DNAJC10, DNAJC28, DNAJC9, DNPEP, DOCK6, DPP8, DPT, DPYSL2, DSTN, DTNA, DTWD1, DUSP16, DUSP23, DUSP8, DVL1, DYM, DYNC2LI1, DYRK2, DZIP3, EBAG9, ECH1, ECHDC1, ECHS1, ECSIT, EGLN3, EGR2, EIF2D, EIF4EBP2, EIF4G3, ELMOD3, ELN, ELP1, EMC2, EMC4, EML2, EMSY, ENAH, ENPEP, ENPP4, ENTPD5, ENTREP1, EOGT, EPB41, EPN2, ERAP1, ERG28, ERGIC2, ERGIC3, ERI3, ERMP1, ESD, ESRRA, ETAA1, ETFA, ETFDH, EVI5L, EXD2, EXOC6, EXOC7, EXOSC8, EXTL1, EYA4, F2R, F8, FAAH, FABP3, FAH, FAM162A, FAM219B, FAM234B, FASTKD1, FBLN5, FBXL4, FBXO40, FBXO6, FBXW8, FDFT1, FECH, FEM1A, FEM1B, FEM1C, FER, FERMT2, FEZ2, FGF1, FGFR1OP2, FGFR4, FGFRL1, FGGY, FIBP, FILIP1, FIS1, FKBP3, FMO2, FN3KRP, FNTA, FOXN3, FOXO4, FPGT, FRA10AC1, FREM2, FRZB, FSCN2, FST, FUCA2, FUNDC2, FXR2, FYTTD1, GALNT11, GALNT16, GAS6, GATB, GBF1, GCA, GCDH, GCHFR, GDE1, GEM, GFM1, GGA1, GGA2, GHITM, GIN1, GLCE, GLRX5, GLT8D2, GMPR2, GNPAT, GOLPH3L, GORAB, GORASP1, GOT1, GOT2, GPAM, GPC1, GPHN, GRIP2, GRPEL2, GSTZ1, GTF2IRD1, GUCY1A2, GUCY1B1, GYG1, HABP4, HADHA, HADHB, HBS1L, HCCS, HCFC2, HDGFL2, HDHD2, HDHD5, HECTD4, HEMK1, HERC1, HERC2, HGF, HIBADH, HIGD2A, HLCS, HLTF, HMGCS1, HNRNPLL, HOMER1, HSBP1, HSCB, HSD17B4, HSD17B8, HSDL2, HTATSF1, HVCN1, HYI, IARS2, IBA57, IBTK, ICA1, ICE2, ID3, IDH1, IDH2, IDH3B, IDH3G, IFIH1, IFIT1, IGDCC4, IMMT, IMPA1, ING2, ING3, INPP5B, INSYN1, IPO13, IQCB1, IQCC, IQSEC1, IRF2BP2, ISCA2, ISCU, ITGA1, ITGAV, ITGB6, ITIH4, ITPRIPL1, IVD, IVNS1ABP, JAM2, JPH1, JSRP1, KANK1, KANK2, KANK3, KANSL1L, KBTBD4, KCNJ2, KCNMA1, KCNQ4, KCNS3, KCTD15, KIF13A, KIF21A, KIFAP3, KITLG, KLF12, KLHDC3, KLHL24, KLHL25, KLHL28, KLHL7, KPNA5, KRCC1, KREMEN1, KRT80, KRTCAP2, KYAT3, L1CAM, LACTB2, LAD1, LAPTM4B, LARP1B, LARS2, LEO1, LGI4, LHPP, LIFR, LIMS2, LMAN2L, LNPEP, LNX1, LPCAT3, LPL, LRBA, LRIG1, LRIG2, LRIG3, LRP3, LRP5, LRPPRC, LRRC66, LRRFIP2, LSM3, LSMEM1, LUC7L3, LVRN, LXN, LYRM1, LYSMD1, LZTFL1, MAD2L1, MAD2L2, MAGI1, MALSU1, MALT1, MAOB, MAP2K5, MAP4K3, MAPK12, MAPKAPK2, MAPT, MAST2, MAVS, MBD5, MBIP, MBLAC2, MBNL1, MCC, MCCC2, MED28, MED7, MEF2C, MEGF8, MEGF9, MEOX1, MEOX2, METAP1D, METTL18, METTL22, METTL23, METTL4, MFAP3L, MFN1, MFN2, MFSD8, MGME1, MGP, MGRN1, MGST2, MIB2, MICU1, MID2, MIEF2, MIGA1, MIGA2, MINDY2, MIPEP, MKKS, MKRN2, MLH3, MLX, MMAB, MMACHC, MMP16, MN1, MNAT1, MPI, MPND, MPZ, MPZL1, MRAS, MRPL16, MRPL18, MRPL22, MRPL27, MRPL33, MRPL44, MRPL45, MRPL47, MRPL51, MRPS12, MRPS14, MRPS15, MRPS18A, MRPS18B, MRPS18C, MRPS21, MRPS27, MRPS33, MRPS5, MRPS9, MRRF, MRS2, MSI2, MSL3, MSTN, MTERF1, MTFR1L, MTG1, MTHFSD, MTMR11, MTMR3, MTMR9, MTO1, MTR, MTRR, MTX1, MVB12B, MVD, MYCT1, MYG1, MYH7, MYL2, MYO10, MYOM3, MYOZ1, MYOZ2, MZT1, N4BP2, N4BP2L1, NAA20, NAA35, NAA50, NAAA, NABP2, NAPEPLD, NAPG, NARS2, NCK1, NCOA1, NCOA4, NDRG2, NDRG4, NDUFAF1, NDUFAF7, NDUFB11, NDUFS2, NDUFV1, NEBL, NEIL1, NENF, NEO1, NEXN, NFATC1, NFATC3, NFIA, NFS1, NFU1, NHLRC2, NIPAL3, NIPSNAP2, NIT2, NLN, NMNAT3, NNT, NOP10, NOSTRIN, NOTCH3, NPNT, NPTN, NR2F6, NR4A2, NRAP, NRXN1, NSA2, NSL1, NSMCE1, NT5C2, NT5C3A, NT5DC1, NT5DC3, NTF4, NTN4, NUBPL, NUCKS1, NUDT13, NUDT16, NXN, OARD1, OAZ2, OBSCN, OPLAH, ORAI1, ORMDL3, OSBPL11, OXA1L, OXLD1, OXNAD1, OXR1, OXSM, PACS1, PAIP2, PAK1, PALMD, PAM16, PANK1, PANK4, PAQR3, PARD3B, PARP1, PARP2, PARP3, PARVB, PATZ1, PBX1, PBXIP1, PCBD1, PCCA, PCCB, PCMT1, PCMTD1, PDE1A, PDE3A, PDE4DIP, PDE5A, PDE7A, PDGFB, PDHA1, PDHB, PDHX, PDK1, PDK2, PDLIM1, PDLIM5, PDP1, PDPR, PDSS1, PDZD11, PEX1, PEX11A, PEX12, PEX3, PFKFB4, PGAP2, PHACTR2, PHF14, PHGDH, PHOSPHO2, PHTF2, PIGH, PIGK, PIGN, PIGQ, PIN4, PINK1, PIP4K2B, PITX1, PITX3, PJA1, PKNOX2, PLA1A, PLCL1, PLCL2, PLEKHB2, PLEKHF2, PLEKHH2, PLIN4, PMP2, PMPCB, PMS1, PNMT, PNPO, POLDIP2, POLH, POLR2F, POLR2G, POMGNT1, POMT1, PPID, PPM1K, PPP1CB, PPP1CC, PPP1R14A, PPP1R3A, PPP1R3B, PPP3CA, PPP3CB, PRADC1, PRDM4, PRDX2, PRDX3, PRDX5, PRDX6, PRELID2, PRELP, PRICKLE1, PRKAA2, PRKACB, PRKAG1, PRKAR2A, PRKCQ, PRKD1, PROM1, PROSER2, PROX1, PRPF40B, PRR12, PRRX1, PRXL2A, PRXL2C, PSMG4, PSPH, PTCD2, PTCD3, PTDSS1, PTER, PTPMT1, PTPN14, PTPN4, PTPRB, PTPRG, PTS, QTMAN, R3HDM2, RAB10, RAB28, RABGAP1L, RABL3, RAD1, RALY, RANBP6, RASGRP2, RASGRP3, RASIP1, RBFA, RBL2, RBMS2, RCBTB2, RCSD1, RECK, REPIN1, RFX5, RFX7, RGMB, RGS3, RHBDD3, RHOF, RIC8B, RINT1, RIOX2, RIPOR2, RITA1, RNASEH2A, RNF115, RNF123, RNF128, RNF145, RNF146, RNF7, RNPC3, ROCK2, RPA3, RPL26, RPL27, RPL6, RPP25L, RPRD1A, RPS28, RPS6KA5, RPUSD3, RRM1, RRM2B, RSAD2, RSPO3, RTN4, RTN4RL1, RTRAF, RUBCNL, RWDD1, RWDD3, S100PBP, SAMM50, SAT2, SBK1, SC5D, SCAPER, SCARF1, SCCPDH, SCN1B, SCOC, SCP2, SCRN3, SEC22C, SEC61A2, SEC62, SEMA3G, SENP7, SERHL2, SETBP1, SETD6, SGCD, SH3D19, SHLD2, SHOX2, SIK2, SIRT2, SIX4, SKP1, SLC16A1, SLC22A3, SLC25A1, SLC25A12, SLC25A20, SLC25A26, SLC25A29, SLC25A3, SLC26A11, SLC27A1, SLC31A1, SLC35B1, SLC35E4, SLC38A2, SLC38A4, SLC39A10, SLC44A2, SLC4A3, SLC7A2, VMA22
Column: 41597_2026_7824_MOESM3_ESM.xlsx-16h-Table_S3_Lists_of_differentially_expressed_genes_DEGs_at_each_time_point_versus_uninjured_control_for_rat_and_pig_separately

Genes (633): AAAS, ABCA3, ABI1, ABL2, ABLIM2, ABT1, ACAT2, ACBD3, ACER3, ACKR3, ACTG1, ACVRL1, ADAM17, ADAM19, ADAMTS5, ADAP2, ADGRA2, ADGRE5, AIMP2, AKAP10, AKAP12, AKR1A1, ALDH18A1, ALG3, AMPD2, ANGPTL4, ANKRD10, ANKRD13B, ANKS1A, ANKS3, ANXA1, ANXA11, ANXA5, AP1S1, AP2M1, AP3D1, APMAP, APOD, APOE, ARG2, ARHGAP1, ARHGAP15, ARHGAP39, ARHGEF18, ARHGEF7, ARID5B, ARL6IP6, ARL8A, ARPC4, ASAH1, ASAP1, ASAP2, ASPSCR1, ASXL1, ATAD3A, ATAD5, ATG2A, ATP11C, ATP13A1, ATP13A2, ATP6AP2, ATP8B2, ATXN1, ATXN2L, AVL9, AVPR1A, BAD, BCORL1, BGN, BHLHE40, BICD2, BIN3, BLNK, BMS1, BRAT1, BRD2, BRD4, BRD8, BRI3, BRMS1, BTG1, BZW1, C2CD2, C2CD2L, CACNG6, CACTIN, CAMKK1, CAMSAP2, CANT1, CAPN1, CAPN15, CARM1, CARMIL1, CASP1, CASP8, CASP9, CAVIN3, CBFB, CBR3, CCDC120, CCDC134, CCDC9, CCL19, CCNK, CCT2, CCT5, CD164, CD22, CD276, CD37, CD48, CD86, CD9, CDC14A, CDC42EP4, CDCA7, CDH2, CDK7, CDYL, CEP104, CEP164, CEP192, CHAF1A, CHAF1B, CHMP1A, CHPF, CHPF2, CHRD, CHST2, CHSY1, CHTF18, CKAP4, CLCN5, CLCN6, CLCN7, CLMP, CLP1, CMKLR1, CMTM3, COL27A1, COP1, CPD, CPM, CREB3L1, CREB3L2, CRTC2, CTNNA1, CTR9, CTSH, CXCL14, CXCR4, CXXC1, CYB5B, CYFIP2, CYP7B1, CYTH1, DAAM1, DAPK1, DBNL, DCAF10, DCAF12, DCHS1, DCLRE1B, DCTPP1, DDHD1, DDIT4, DDX23, DDX46, DDX49, DDX51, DEGS1, DEK, DENND3, DEPP1, DGKD, DHCR7, DHODH, DHX34, DHX38, DHX9, DKC1, DLGAP4, DOK1, DPAGT1, DPH2, DPP3, DPY19L1, DPYSL3, DRAM2, DSP, DTL, DTX2, DUSP4, DZIP1L, ECM1, EEF2K, EEIG1, EFNA1, EFNB1, EHBP1L1, EIF2AK2, EIF2AK3, EIF4A3, EIF4G1, ELF1, ELL, ELL2, EMILIN1, EML4, ENOPH1, EPSTI1, ERC1, ERCC6L, ERRFI1, ESYT1, EXOC8, EXT2, FAM111A, FAM168B, FAM177A1, FAM219A, FARSA, FBRS, FBXL19, FBXO30, FGF18, FICD, FKBP10, FLII, FLNA, FOXK1, FRMD8, FSCN1, FUS, FZD7, G3BP1, GAB2, GAK, GALK2, GAS7, GATAD2A, GBA1, GCC2, GCLM, GDI2, GEMIN5, GHDC, GIMAP6, GIMAP8, GIPC1, GLA, GLE1, GLS, GLYR1, GMEB2, GMFB, GMPPA, GNA13, GNAI2, GNB2, GNL2, GNPTAB, GOLGA5, GOLGB1, GOLT1B, GPATCH3, GPC4, GPR137B, GPR183, GPX1, GRAMD2B, GRK6, GRN, GSDMD, GTPBP3, GTSE1, HACD4, HACL1, HAUS7, HBP1, HDAC4, HELB, HERPUD2, HES6, HIP1, HIPK1, HM13, HMBS, HMGB2, HMGXB3, HMOX2, HNRNPH2, HPCAL1, HS6ST1, HSD17B7, HSF1, HSPA13, HSPBP1, ICAM2, IFI35, IGFBP2, IGFBP4, IKBKB, IKBKG, IL13RA2, IL16, IL27RA, IL34, ILF2, ILF3, IMPDH1, INCENP, INPP1, INTS6, IQGAP1, IRAK1, IRAK2, IRF3, ITGB8, ITM2C, ITPR3, JAK1, KAT2A, KAT5, KCNN3, KCTD5, KDELR2, KDELR3, KHNYN, KHSRP, KIRREL1, KLF13, KLF3, KLF9, KLHL21, KLHL30, KLHL38, KMT5A, LARP6, LATS2, LETM1, LGALS8, LHX6, LIMK2, LIPA, LLGL1, LMNA, LMNB1, LMNB2, LMO7, LPCAT1, LPIN2, LPP, LPXN, LRP10, LRRC32, LRRC8C, LRRC8D, LTBP1, LZTR1, M6PR, MACF1, MAN1A1, MAP1S, MAP3K1, MAP3K14, MAP3K5, MAP3K8, MAP4K4, MAPK3, MAPK8IP1, MAPRE1, MAST3, MAST4, MAX, MBD2, MCM2, MCM3, MCM4, MCM6, MCRS1, MCUR1, MED30, MED9, MEDAG, MEN1, MERTK, MFHAS1, MGAT4B, MICAL1, MINK1, MLLT6, MNT, MON1B, MORC4, MORN4, MPDU1, MREG, MRPL57, MRPS34, MTSS1, MVP, MXD1, MYDGF, MYO1E, MYO9A, MYO9B, MYOF, NADK, NAGA, NAGK, NAGPA, NAMPT, NAV1, NCBP1, NCF1, NCKIPSD, NDC1, NDRG1, NECTIN1, NECTIN3, NEK8, NFATC2IP, NFATC4, NFE2L1, NFKB2, NKAIN1, NOC2L, NOCT, NOTCH2, NPC2, NPHP4, NPL, NRP2, NRROS, NSMCE4A, NT5C, NTN1, NUBP2, NUDT1, NUP153, NUP210, NVL, ODC1, ODF2, OSBPL5, OSGIN1, OSTM1, OTUB1, P2RY2, P3H1, P3H3, PACSIN3, PAF1, PAICS, PANX1, PAPSS1, PCDH18, PCK2, PDE8A, PDIA5, PDXK, PEA15, PER1, PEX16, PFKFB3, PGLS, PGM2, PHACTR4, PHLDB1, PHRF1, PIAS3, PIGT, PIGW, PIK3CB, PIK3CD, PIM1, PIM3, PITPNA, PKNOX1, PLAGL2, PLAU, PLBD2, PLD2, PLEKHA8, PLEKHO1, PLPP6, PLXNC1, PMP22, PNP, POC1A, POLE, POLR3A, POLR3D, POLRMT, POMT2, POPDC2, PPARG, PPIB, PPL, PPM1H, PPM1M, PPP1R9B, PRCC, PREX1, PRICKLE3, PRKCB, PRKCD, PRKX, PRPF19, PRPF38A, PRR14L, PRR3, PRRX2, PRSS23, PSMD1, PSMD10, PSMD12, PTBP3, PTGER4, PURB, PXDN, PYCR1, PYGO1, R3HDM4, RAB15, RAB1A, RAB22A, RAB26, RAB34, RAB3D, RAB3IL1, RAB7B, RAI14, RALGPS2, RANBP2, RANBP9, RAP2B, RARRES1, RASA2, RASGEF1B, RASSF2, RBM18, RBM22, RBMS1, RBP4, RCC1, REEP4, RELA, RELL1, RETREG2, RETREG3, REXO4, RFTN1, RFWD3, RFX1, RGL1, RGS2, RHNO1, RHOA, RIPK1, RIPOR1, RNF126, RNF216, RNF40, RNF6, RPL22, RPL3, RPP40, RPS6KA4, RPUSD1, RRN3, RRP1B, RTCB, RUFY1, RUNDC1, S100A10, SACM1L, SAP30BP, SASH1, SCARA3, SCARF2, SDC2, SEC11A, SEC13, SEC14L1, SEC24D, SEC61B, SEL1L, SELENOM, SEMA6A, SERP1, SERPINH1, SERTAD3, SETDB2, SF3B4, SFMBT1, SFPQ, SFXN3, SGF29, SGMS1, SH2B3, SH3GL1, SH3GLB1, SH3RF2, SHTN1, SIGLEC1, SIM1, SINHCAF, SIPA1, SIPA1L2, SIX2, SKIC2, SLC10A7, SLC12A2, SLC12A4, SLC16A14, SLC22A23, SLC25A28, SLC25A45, SLC30A7, SLC35A2, SLC35F6, SLC35H1, SLC36A4, SLC38A10, SLC38A6, SLC39A11, SLC43A2, SLC45A4, SLC4A2, SLC6A8, SLC75A1
Column: 41597_2026_7824_MOESM3_ESM.xlsx-16h-Unnamed_2

Paper: PMC13748583 (part 3 of 6)
